Paper: PMC9106989
Source: Rummagene, which extracts columns of genes from supplementary tables. Genes are given as human symbols even where the study used another organism, and not in the table's order.

Column: 12917_2022_Article_3184.nxml--Gene_Name
Caption: biosystems®7500 real-time PCR system. Primer sequences and PCR product sizes were described in Table **4**  Primer sequences and the size of PCR productsPRRSV-NIFN-βIFIT3IFIH1ISG15GAPDHR: CAGGAGATGCTCGGTGTGTT
Genes (18): CCL8, FBXO39, HERC5, IFIH1, IFIT3, ISG15, ISG20, LGALS9, MNDA, NT5C3A, PARP14, PARP9, RIGI, SERPINB2, STAT2, TRANK1, UBE2L6, ZNFX1
